Paper: PMC10625926
Source: Rummagene, which extracts columns of genes from supplementary tables. Genes are given as human symbols even where the study used another organism, and not in the table's order.

Column: 12672_2023_Article_806.nxml--Symbol
Caption: gene-interacting protein genes was developed using Cytoscape software (Fig. 2G). In total, there are 37**1**  Results of topological characteristics analysis for DE-STTK genes-involved PPI networkMYH9KDM1AAURKARAD21TRAF1LIMA1STAT1AURKBICAM1MSNCALRKIF11E2F1EIF2AK2HLA-AFADDTFRCFOXM1MAD2L1AATF
Genes (20): AATF, AURKA, AURKB, CALR, E2F1, EIF2AK2, FADD, FOXM1, HLA-A, ICAM1, KDM1A, KIF11, LIMA1, MAD2L1, MSN, MYH9, RAD21, STAT1, TFRC, TRAF1
